Paper: PMC9189105
Source: Rummagene, which extracts columns of genes from supplementary tables. Genes are given as human symbols even where the study used another organism, and not in the table's order.

Column: 41392_2022_1006_MOESM1_ESM.docx-0-Gene
Caption: that nearly all cells were transduced, although no selection procedure is applied (Supplementary Fig. **1a**)  Supplementary Materials
Genes (17): ALDOC, ETNPPL, GFAP, H3C2, IDE, IGFBP7, MMP14, MMP2, MMP3, MMP9, NNAT, RANBP3L, S100B, SLC1A2, SLC1A3, TMSB15A, TOP2A
